Paper: PMC11754605 (part 3 of 3)
Gene lists read by software from the paper's tables and supplementary files (Rummagene). Names were converted to human gene symbols, whatever the organism studied; row order is not kept.

Column: 41467_2025_56327_MOESM3_ESM.xlsx-R157K_vs_MSX1-Gene_name
Genes (2481): PHRF1, GALNT18, KRT10, NGFR, SNRPF, THOP1, CIC, MYL6, C5orf34, C18orf32, CCDC14, MRPL4, SLC39A4, THAP6, ZNF74, TSPAN9, CHCHD2, MAP4K5, DOCK11, TUBB2A, KIAA0408, MPST, WDR18, FLYWCH2, IL33, SSBP4, TAF2, RAPGEF6, SERF2, ZNF865, WWP1, OCEL1, IDE, ZNHIT1, DUS3L, RABL6, RHBDD3, HIGD2A, PODN, RANBP2, ZNF678, CKB, COPS9, H2AX, PRKCSH, NCBP1, SEMA3B, IFI27L2, RPS18, LHFPL5, ABHD8, KIF5B, ABCE1, DNAJC25-GNG10, APOE, ZNF500, DPP7, NUMBL, SERPINB7, SLC67A1, OPLAH, SOX4, SMIM26, PTRH1, TPPP3, ADGRA2, R3HDM4, H2AJ, KCNAB1, NPM3, PCSK1N, SAC3D1, ZNF730, SERPINH1, ZC3H7B, TLE5, CPNE3, ZC3H12C, GPC1, TIMM17B, PACSIN3, ZNRD2, PTGES2, HCFC1R1, EIF3G, ETFB, EXOSC4, APRT, CTXN1, SH2B1, HAGHL, DENND1B, HAPLN3, YJU2, ATG101, NF1, MRPL55, LRFN1, CCDC12, TNFRSF14, N4BP3, KPNA3, PGGHG, JTB, ADM2, DECR2, POPDC3, CACNB1, ATP5MK, MED11, CBX4, JUN, NTN1, HMG20B, STAG2, AGL, THEM6, BST2, HSPA12B, NOP53, S100A6, GJC2, COX6C, SHOC2, MRPS12, TEDC2, CNN2, XPO1, WASHC4, RNF113A, MSRB2, HDGF, ZEB1, GCC2, HAS2, YIPF2, GIGYF1, TMED5, DDIT3, ARFGAP1, GCAT, COX4I1, ALYREF, FZD9, NUDT16L1, TOPBP1, PDLIM2, LSM6, ZNF569, ANKHD1-EIF4EBP3, IL7R, ST3GAL2, CAMK2N2, SCAMP4, SNRPB, HRAS, HDGFL2, CCHCR1, CEP152, AHCTF1, IFI35, DLL1, COL3A1, MYH15, CDPF1, POLD1, NDUFS6, TFAP4, ATAD3B, SEC61B, POC1B, AHDC1, RCOR2, NDUFA1, ADGRB2, JUNB, FADD, TEDC1, CYTH2, DND1, ZNHIT2, ME2, TMEM132A, TMCC2, SCN1B, TSC22D4, MIEF2, MC1R, ZNF428, RPL13A, LIFR, PAQR3, SF3A2, C1orf54, MSI1, ZGLP1, IER2, ZNF28, KNTC1, RELB, TRMT112, FBL, SIX5, KYAT1, IGFBP4, MRPL27, PIDD1, HLA-F, BCAR1, CTDSPL2, SRA1, THAP7, GAB1, NR2F1, TBX2, ULK1, CCDC18, RGS17, RPL13, FDX2, HMOX2, SEZ6L2, LONP1, GET3, ATP5F1E, SACK1H, CDKN1C, COX14, U2AF2, RAI1, ZNF593, SOD3, SMC6, KLHDC7B, CDC42EP2, XKR6, PLXND1, ZNF845, NDUFC1, DPCD, ADCK5, MBLAC1, LTBP4, SLF1, CHM, NIBAN2, SCYL2, QSER1, CHCHD5, SNPH, PPP1R3F, PRMT1, BANF1, FAM241B, WDR74, WDR13, TAB3, BAX, ZNF148, DES, FAAP20, NCBP2AS2, TRPM4, FER, CAPN15, BAZ1A, CUL5, CHORDC1, UBE2S, NPDC1, TMEM256, ADAT3, SNX8, CRABP2, NENF, CMTR2, GGT7, SYDE1, HSD17B10, SLC43A2, PPFIA3, FIGN, SLC25A24, ADH1B, PEX16, MXD3, GMFB, TXK, CCDC15, RPL26L1, MRPL52, TSR3, FLT3LG, ABCA6, BLOC1S1, OXLD1, DNAJB2, PANK3, TSPAN4, NCLN, CD151, UQCRQ, HDDC3, MIIP, UBXN11, CSDC2, ZNF324, PIK3CB, SELENOO, KIF7, SOX15, ZNF668, CD7, GLS, OLFML2A, LRP5, DMWD, OSGIN1, CBX8, RBM14-RBM4, NFKBIB, MAP7D1, TCF3, PCSK9, TTK, FAM241A, RNH1, MAPK8IP1, TELO2, NGF, AJM1, AXIN1, FBXO46, PMS1, SEC61G, BEST3, METTL26, KTN1, PLIN3, IL32, TF, NELFA, CLIP2, IFI6, RPS27A, FAM76B, IBA57, GK, NDUFS5, NBL1, PCDH9, ZNF430, PYCR1, SDR39U1, GPATCH3, RPLP1, MELTF, LPAR3, KIAA1755, FLT4, RASL10B, FKBP2, ZNF469, SNTA1, C8orf82, MPG, F10, EMC10, MAZ, SMARCAD1, CARD10, CHLSN, NPHP3, SPHK1, USP16, SLC4A7, ZNF503, ATP8A1, ZNF696, TKFC, ARHGAP39, TUBB2B, NEMP1, PCYT2, PEMT, ARHGEF40, MGAT5B, LRRC45, S100A11, PAFAH1B3, TIMM8B, OSBPL8, NDUFB7, LCAT, LSM7, POLK, PTRHD1, ARRDC4, DMPK, SH3BP5L, ISYNA1, EML3, MZT2A, KRABD3, LTB4R2, TTYH3, TMEM160, CCDC106, EMILIN1, ABCD1, FGFBP3, COMMD5, FAM131A, EMC9, PPM1N, EEF1D, SERTAD1, PRR7, BOLA1, FAIM2, PALM3, FCSK, HLTF, ZNF581, LIMD2, APBB1, CCK, ATAD2, RTL8C, PMM1, CNPY2, VPS13A, PPP1R12C, B3GALT4, ASPSCR1, UBTD1, RPL28, GSAP, CCDC88A, COPE, RPS10-NUDT3, EBF4, PTP4A1, ZNF703, NR0B1, JMJD7-PLA2G4B, PSME1, GDF5, VWA1, TMEM186, MAP1LC3A, ARSA, PQBP1, YOD1, COL9A3, FES, DIAPH2, RELN, NFATC4, FBXO43, LIN37, MRPS21, TMEM258, PBXIP1, COX7A2, RABAC1, HERC3, FAM53A, VASN, CPXM1, IKBKG, RRAS, ELOF1, PLGLB2, FRS2, DCBLD2, EGFL8, BRSK1, MAP3K11, ICAM5, EPS8L2, RNASEK, TADA3, ADGRL2, THAP3, RAB40C, NME1-NME2, LRWD1, PTP4A3, DDX60L, RPP25, SYP, SMC5, C15orf61, PLCB4, GHDC, CRIP2, MIB2, DNLZ, AIP, ZNF837, RAVER1, ARHGEF19, BICRA, CADM4, PHLDB3, ERF, RIMOC1, RRP1, HSPA1A, RHPN1, NCEH1, PLCXD3, DRAP1, PFDN2, GNG5, BCL2L12, CHD1, FOXN2, TSPAN15, NDUFS7, TMTC3, VASH1, ASCC3, SNRPC, SGO1, NDUFAF8, NIPAL2, NOL12, RPS26, IFT43, LMTK3, WDR24, TRIM33, MRPL51, IGFBP6, EHBP1L1, SEMA6D, COL5A1, FRAT1, LTBP3, INO80B, TEN1, UQCC3, ARHGEF1, PTPN22, RAB3IL1, ACBD4, DGCR6L, ADRM1, ZNF595, FAM3A, VLDLR, HIF1A, CRACR2B, AVPI1, POLR3G, NHERF1, FNDC11, TMCC3, BCAT2, BCL7C, S100A13, BCL3, RFX1, TMEM156, CSGALNACT2, SF3B5, NT5C, CXCR6, FBRS, SOX8, CENPE, CARD16, MEX3D, EBI3, MGAT1, SH3BP1, UHMK1, HDX, P3H4, ZBTB17, WDR97, TRIP6, RTKN2, INSYN1, ATAD3A, ATP5IF1, TSPO, UBXN6, EGLN2, AGAP3, GPX1, SLX9, SPSB2, HCN2, FEM1A, SNRNP25, B4GALT7, ZNF576, ALKBH6, SSH3, SMDT1, PFKL, PHB2, TMEM276, NDUFA2, CRELD1, HPS3, FIS1, ROMO1, GRIP2, TRIR, SCAND1, EMC6, FSD1L, AP2S1, UNC93B1, NUP153, CAPN10, IFI27L1, DMAC1, THOC6, ZNF280C, PTGIS, TFPI2, LMBRD2, APC, CHCHD6, SPINDOC, LSM10, ZMYM2, FKBP8, ARID2, RAD17, IRF7, BAD, FAHD2B, TNRC18, NDUFB3, RASSF8, CATSPER1, SLC2A4RG, ZNF644, FSD1, COQ8B, CRELD2, MMP24OS, EFR3A, PSD, SDF4, ESS2, PITPNM1, SELENOM, KDM4B, EEF1A2, C19orf25, COL16A1, CST6, MAP6D1, IFT140, SKIL, ADAMTS14, NAT14, PTCD1, TCN2, SKA3, WDR83OS, RHOF, MROH6, C1orf159, COMMD4, TPGS1, DCLRE1A, KCNJ12, RPL36, HECTD2, ELOB, MMP28, NAALADL1, PMF1, HNRNPA0, PYM1, POLR2F, ZNF714, MTHFS, MIS18BP1, ATP11C, MMAB, NME3, TWIST2, NUTM2B, MEIS3, TBCC, GPR162, TRIM47, DHRS4, SACS, NOSIP, MGMT, JPH2, RPL39L, WHR1, RBAK, CCSER2, CCR10, LIME1, RGS19, E2F7, ARFGEF1, HACL2, KIFC2, SWI5, PAPOLG, MXRA8, CACNA2D1, SPEG, B4GALNT4, PDS5A, WHRN, GAR1, NACC1, AAMDC, SLITRK6, CEP131, RPS12, ZNF518A, CEP290, RBCK1, ARMC5, PARPBP, SCNN1D, SLC25A40, KIF21A, CHD9, GPRIN1, RPL10, CHMP6, ZBTB12, SPHK2, PRDX5, CNPY4, RGS3, UBA6, ARPP19, SHISA9, BORCS8, RLF, GABRE, ROCK2, PTGIR, USP44, OGFOD2, RP2, EIF6, TTC21B, RB1CC1, ALKBH7, CRYBG3, RPS3, COMTD1, POLR2J, AQP1, DNAL4, QPRT, LOXL1, FAM89B, SIVA1, TCP11, MSX1, MAMSTR, GOLGA4, SLC45A1, ANKRD36B, FAM91A1, CENPF, APPL1, SLC38A2, NICOL1, TRAPPC2B, MRPL23, PIGA, IER5, SLC25A22, VILL, GNPTG, TBC1D10B, BIVM-ERCC5, TONSL, DTYMK, RNF215, GAS2, NDUFB1, LRFN4, NUCB1, NFKB2, TNFRSF12A, GLI4, CDC42EP5, LGALS3BP, ZNF441, TRPT1, ARHGAP45, ABI3, NDUFB11, RPS19BP1, SKIC3, ATR, ORAI2, HTRA3, IRX3, ASL, TSNARE1, SOS1, CCDC124, RRP9, ZNF771, WDR81, RTL9, PIN1, TMC7, RUFY2, ATAD2B, FAM111B, FBXW9, LCORL, MICOS13, PSMB9, LAMTOR4, RIMBP3B, OPRL1, MIGA2, FOXD1, RAMP1, PKIG, NDUFA7, B3GNT9, MVD, VPS54, PPP1R14B, LAMA5, ERP29, CCNT2, MMS22L, ZNF254, MED13, TMEM240, TWIST1, HEXD, APC2, CEP295, GGN, ARF5, COBLL1, DCPH1, HSPE1-MOB4, ENPP4, TMEM265, C1QTNF1, CFAP119, KLF2, ACD, MMP16, MT-ND3, BOK, RHOT2, LRCH2, ZDHHC2, KRT16, PPL, IL6ST, TMSB4X, GPX4, MMP17, ITPKB, CTU1, RPL12, CENPW, GADD45B, PKD1, CCDC8, PODNL1, ADAMTS6, MALT1, ANAPC2, GSTZ1, SCO2, USP25, HES1, RPS28, CHST7, EEF2, NR2F6, MAPK8IP3, PSMB3, MT1X, LRRC4B, FAM131C, RPS23, MICALL2, EOGT, ZGRF1, NIPBL, ATP5F1D, C18orf54, ERO1A, RBM42, FAM110A, SPATA2L, CC2D1A, ADM, C19orf33, CDKN2C, TMEM102, WBP1, FUZ, USP34, CPLANE1, TM4SF18, MANEA, MICOS10, ID3, RRS1, TRAF2, KNDC1, DNPH1, SLX1B, ARRDC1, PTPRS, ARHGDIA, HHIPL1, ZNF654, DMKN, MTSS2, PLEKHG3, UBE4A, BCKDHA, BDP1, PPP1R37, RASA1, SULT1B1, ZNF524, FERMT2, GPC2, SYCE1L, AKT1S1, U2AF1L4, RAB11B, CHST12, SPNS1, RPL35, ARHGEF10L, RPS9, RPL22L1, LGALS3, SNRNP70, TCEAL3, ATP11B, LARP4, HEXIM2, ETHE1, CEP120, SPPL2B, PLS1, TSPAN11, PRX, ALDH4A1, G6PD, CTSF, ZNF85, EXOC3L1, XPO4, CYB5D2, UQCR10, TRIB1, PDLIM7, NMRAL1, PEX14, NPIPA8, IL13RA2, CUEDC2, MAGED4, SULT1A3, ROM1, FOXD2, FCHO2, GUF1, NDUFB8, H1-2, ZNF107, UQCRH, FHIP2A, ZNF770, PLAAT4, STEAP2, HSPH1, BTBD8, DTD1, TGM1, NDN, PIN4, RPS10, COL1A1, SORCS2, SPON2, CORO7-PAM16, AAMP, HIPK3, PHLDA3, NEDD1, CCDC40, LENG9, STON1-GTF2A1L, NPAS1, TENT5B, HAUS6, MORN1, METTL27, PMF1-BGLAP, CENPM, TXNDC16, BRD10, ICAM3, ENKD1, TNK2, DMC1, MTLN, RMI1, NETO2, FBXO44, SURF1, SAMD14, FNDC10, CDC27, GUK1, QTRT1, LAMTOR5, R3HCC1, RALGPS2, MBOAT2, ATOH8, MAP2K2, KCNG1, SLC38A10, MIER3, CLEC11A, MYDGF, VPS37D, RPS16, DNA2, ASDURF, RFX7, PPP4R4, PRR5, JMJD1C, COX17, BOP1, SUCO, RAD54B, ATP6V0B, PPP4C, ECI1, PALM, CTSD, MRPL28, TMUB1, INKA1, H2AC20, PSENEN, PHGDH, COX6A1, SEC24A, ZNF414, TMEM101, COMMD6, TST, ANKS3, LIN9, MYL6B, POLQ, CCDC68, YPEL3, ARPC1B, PTPRN2, MET, ADAMTS2, GNB1L, PRKAR1B, CFAP97, PPAN-P2RY11, PKN1, EXOSC5, INO80E, FAM169A, ADAM33, TRAPPC5, RPS17, IL11RA, CASTOR1, SLX1A, PNKP, NPIPA5, SPTSSB, PSMG3, MAFK, TMED9, RPS27, LRRC73, SIPA1, CBX7, PGLS, TMA7, WNK3, D2HGDH, MMP13, KCTD4, P4HTM, GJD3, C12orf56, RAB4B, CHST2, SLC12A2, KCTD17, CAPG, POLR2L, COL7A1, SH3GL1, DLX2, PSMC3, RESF1, ZNF267, DDIAS, IL12RB1, RGPD3, BSG, TIMM29, CROCC, LZTS2, C11orf96, LRRC8C, GAS6, SSNA1, SLC33A2, PFDN5, BRWD1, CNOT6, EIF5A2, LACC1, BATF3, RTTN, TYMP, MYL9, ENO3, AEBP1, TREX2, IRF2BPL, STUB1, CDC37, MEGF8, ZBTB41, SLC16A3, VGF, COL9A2, PUSL1, MESP1, UQCC5, EME2, GPR153, RIMBP3, MAP3K1, PLOD2, SLC52A2, STK26, SLC27A3, SAT2, INPP4B, PEX6, RAB43, TAPBPL, RPL29, HSD17B8, NDUFS8, CCDC24, ZNF784, GRIN3B, RPS21, COL6A2, PIK3CA, MAGED4B, EEA1, P3H3, ISOC2, STAM, ZNF91, TLR3, SAMD1, MST1, CLCN7, RABEP2, CCP110, FSCN1, DMTN, EPOP, MRPL53, DPM3, NOSTRIN, ALDH2, PNPT1, SLC75A1, RPS2, GPKOW, RGS14, PEX11G, EPHB4, SLC2A8, CCS, CENPB, TRIM41, ZNF707, PCOLCE, ECSIT, KISS1, SNAPC2, EPHB3, ARL5B, RPL8, SHLD2, CIMAP1B, DPYSL4, GATD3, RPS15A, ZSCAN18, RBBP8, STAP2, DACT3, NAGK, KITLG, S100A4, MYO16, SPAG7, MED14, SPATC1L, RPL34, TMC6, RNASET2, GALK1, SEC16B, SHF, DAPK3, SLC22A17, MCRIP2, MED16, HSPG2, BACC1, LYST, GADD45GIP1, ALDH3B1, PGF, GSN, KIF14, TPM2, KIF26B, NUP58, WDR90, IL31RA, TOR4A, MUC13, PLEKHH3, EXD3, CEP135, TSPOAP1, FARSA, LYPLA1, SGO2, MRPL36, CIRBP, LRP3, EVI5L, GAMT, FAU, PCMTD1, PSMA7, GAS2L1, PSMD9, CAVIN3, KBTBD8, DENND6B, TNNT1, TAOK1, ALDH3A1, CRTC1, KIAA0040, CLOCK, GNA13, AKAP11, AQP3, CACTIN, ZNF787, PTGS2, COX8A, ESCO1, MOSPD3, SNCA, PRRX2, METRN, SNCG, CCDC22, FBXL16, ARL4D, LATS1, LRRC56, LRRCC1, RASA4B, F2RL1, WNT7B, PTGER1, ALKBH2, TGIF2-RAB5IF, ZNF850, PRR12, CRIP1, EFHD2, USP1, LIG4, MXD4, CENPX, ABHD17A, GSDMD, LMF1, RIF1, FAAP100, INO80C, NUBP2, SSC5D, ISG20, H4C14, JMJD8, KIFC3, SHARPIN, OBSL1, VASP, DNAJC4, GPSM1, CSNK1G2, ZNF205, RND2, PPP2R3A, USP53, CD247, DGKQ, ZNF480, TUBB3, NKX6-1, CBX2, REEP2, AGRN, FCGRT, CARD19, GLIS1, HIP1R, CDT1, ACP3, MTCL1, KATNAL1, RITA1, DBP, ZNF92, JDP2, SLC25A1, TRPA1, RAB11FIP3, SYNJ1, TAB2, SPOUT1, DOK1, PHIP, THAP9, GDF10, JMJD4, PPP1R9B, ZFYVE28, SDSL, SOCS3, ARL6IP4, CCDC188, PANO1, HSPA1B, MZT2B, ABHD14A, FGD6, NCAPG, LYPLA2, RALGAPA1, OGFOD3, NOC4L, ANTKMT, TFPT, FLRT3, NOG, CEBPD, STRN, TRIOBP, HMMR, ARL2, VPS28, RGPD4, TOMM7, RAB27B, SPTBN5, KIF20B, MYSM1, PTAR1, SLC25A36, UBALD1, MGAT3, HSF4, ATP5MG, BMP1, ANK1, CCDC51, ZNF451, MUC1, C1GALT1, SIRT1, PUF60, ANKRD12, TNK1, RPS13, SLC25A45, PAXX, ZNF708, MRPL24, ESPNL, SNRPG, SYCP2, SORBS3, SPSB3, MAP4K3, SH3TC1, STARD10, NDUFC2, FAM167B, RASSF7, AMDHD2, SHFL, SCARF2, TIMM44, SLC39A7, TMEM205, AKAP9, CASR, G2E3, RBPJ, EIF3K, ZBTB7B, MEF2B, MDP1, AP5Z1, NFAT5, TMSB10, SPTBN2, JOSD2, CHMP2A, SBF1, NNMT, LAMTOR2, TMEM212, NFE2, CEP170, BCAM, ARID5A, PLK4, RNF181, MKNK2, NRIP1, CDCP1, GTPBP6, C11orf98, FLYWCH1, CST3, TBK1, TPRN, RING1, ZACN, LMNB2, MAP3K6, LTN1, TXNRD2, TBXA2R, MRM1, EDEM3, TGFBR3L, PNMA6A, DUSP8, H2BC12, MYO15B, MLYCD, EGFL7, MID1IP1, ST6GALNAC6, ENDOG, C1orf35, FAP, SCAF1, EPN1, PLEKHA4, ZNF358, ELFN1, AK1, PHF20L1, TAMALIN, B3GAT3, TPTEP2-CSNK1E, TNFRSF8, RPL36A, VSIR, ENDOV, ZC3H3, HES6, PLEKHJ1, PIAS4, C1QTNF5, CASD1, SLC26A1, PET100, HELZ2, ADIRF, CXADR, TLE2, PIM3, ZBTB22, ZNF688, MSC, MIDN, FSIP2, PIH1D1, RPL24, UBR1, WDR83, TRIP11, MAN1C1, GABRA2, PUS1, REXO1, NEK7, TAOK2, EPHB6, CITED4, SMARCD3, COL1A2, COL4A2, SP140, SLC2A6, ZBTB32, MDK, IMPA2, HSPA6, CPLANE2, PRADC1, BIN1, TRMT61A, CREB3L1, BARX1, HEATR5B, MTMR7, MT2A, PAM16, SELENBP1, PPDPF, CAVIN1, TMED1, RELL2, BBLN, PYROXD1, COX7C, SUZ12, MBD3, ATP5MC2, RPS20, UBR3, ZNF213, PFDN6, POLD4, TOP2A, GTF2F1, SGSM3, POLR2I, CCDC57, ZNF675, AKAP6, STC1, IPMK, CFAP410, CPZ, ERBIN, FKRP, NKAIN3, BTAF1, RPS11, BMPR1B, NEDD8, JUND, ZNF493, TLNRD1, ABHD17C, KIAA0586, TMEM47, INTS1, ZNF681, GALNT16, MPHOSPH9, GPRC5C, NCKAP5L, SLC10A7, NPEPL1, ESRRA, ANKRD39, C7orf25, SPOPL, HIRIP3, COL6A1, ADAMTS10, ACOD1, FAM174C, MOSPD2, ZNF71, CCDC85B, KLHL25, ATRX, PDZD7, ZFTRAF1, PMVK, ATP5ME, CCDC167, ATP5MF, RPL7A, SAMD9L, RPL23A, NDUFB4, USP35, MRPL54, SOX12, RAB24, PARP10, SFT2D3, TMEM259, UQCC4, KPNA5, HDAC7, ITPKC, FTL, FAM43A, CXXC1, TARBP2, ADA, CNTF, OLFM2, YDJC, A1BG, RAB26, RPS6KA4, DVL1, ELN, GIPC1, KIF18A, KBTBD2, LDHD, PPP1R14A, OR6C74, OAZ1, CIP2A, EN1, FBF1, TNIP2, MRPS34, HSPA13, PRPF40A, CEP55, COL26A1, ESF1, ZMYND19, FAM171A2, NYAP1, CASKIN2, CIAO3, PNMA8B, NECTIN2, ELL, ASPHD1, ACADS, SBNO2, SMIM11, FOXC2, AP4M1, BAHCC1, ASPNAT, TRHDE, PTOV1, LGI1, MOB1B, SPACA6, COL8A2, MMD, MRPL12, RUVBL2, CA11, PWWP2B, B9D1, EFNB3, FABP3, OGFR, MAMDC4, BLM, MMP3, PSMB6, KLF12, INPP5E, NACAD, ZBTB7A, PDLIM4, OMD, DBNL, BLOC1S4, KIF27, POLR1H, IFITM1, ATP2A3, ZBTB42, CEP170B, FNIP1, PKIA, C2orf81, B9D2, RPL37A, ADAMTSL4, RGPD6, INF2, ANLN, CXCL3, STIL, KIAA1614, VPS51, ZNF492, SPINT1, UBALD2, LSM4, SDHAF1, CIAO2B, OTUD6B, PROB1, HSPBP1, FMC1, KMT2E, RPL27, SYNGR3, RPS15, PRLR, TP53I13, TMEM129, ITPA, DDI2, TRAPPC6A, SUN2, PYROXD2, TSEN34, SCRN2, GSTP1, CFAP184, SLC25A29, SMCHD1, C2, AGPAT2, HLA-C, HIC1, MRPL41, TYSND1, SAPCD2, ESM1, TAGLN, SEM1, RUSF1, KRTCAP2, RB1, PNPLA6, NAA10, ARFRP1, PLEC, NAA38, FMNL2, WDHD1, SDF2L1, ABCB9, COL18A1, LRRN4CL, FAAH, CLIC3, SART1, RANGRF, ARHGEF18, ACE, ADGRL4, PHLDA2, PPP1R3G, SNX16, ARHGAP5, PDAP1, SMCO4, CD74, RAB7B, SDHAF4, ISG15, EFNB1, IL1B, RGMA, DDX49, ZNF467, CCDC82, TRPM7, TECPR1, ATP5MJ, TSSC4, UQCR11, P2RX6, CUL4B, TRAPPC8, POLR3H, HYPK, REL, DDA1, RILPL2, ENGASE, SLC15A3, ASMTL, NFKBIL1, REX1BD, DUSP23, MIF, RIN1, FAM43B, ERH, CEBPA, MAGEL2, HOOK2, SUPT5H, RNASEH2C, CDK17, EVI2A, SOCS1, PARP15, DBF4, DEDD2, COL5A3, NHLRC4, NDUFB2, USP37, CCDC61, POP7, ESCO2, MAP9, RPL36AL, MRPS26, ITGA2, TMEM121, RPL35A, GPR155, FUOM, OSBPL5, APBA3, MYL5, DOHH, KIF11, ATP6V1F, BMP2K, UBB, TCIRG1, DOCK10, DMXL1, STX10, SIRT6, COX6B1, ASAH2, GALNT3, DCTPP1, IFNAR2-IL10RB, TENT4B, ZNF263, MCRIP1, NEDD4, TOR2A, NXN, PTBP3, TUT1, IGFBP2, TWF1, MVB12A, VAMP5, CLASRP, RPL27A, PPP2R3B, REPIN1, CDC34, NAGPA, PKN3, VMAC, IGSF8, ITGB4, HDAC11, HSPB1, SECTM1, PKN2, INAFM1, STK11, SLC4A3, NAGLU, SPIRE2, FAM135A, PDRG1, PPP1R16A, TMEM134, IQGAP2, GDF1, LRRC58, TSLIG3C, RNF126, COPS2, METTL25B, TSPAN10, TIMM13, HDHD3, POLR2E, PRRG4, RPL18, PLAC9, P2RY6, NCK2, BASP1, BRAT1, HES4, LGALS1, NPTX2, ATP5MC1, CACFD1, PSMG4, C3, UBA52, LAGE3, MRPL33, HR, NSUN5, KCNF1, ALDH16A1, ZNF724, NAT9, ZNF721, USP12, C19orf53, KCNAB3, CHTF18, GFER, ZNF513, RCCD1, S100A2, NDUFA3, NEIL1, PGM2L1, NDUFA13, TMEM209, TBCB, TRADD, ZFYVE16, TBC1D19, LYNX1, ZNF888, GPER1, SULT1A4, STMN3, NR1H3, PLA2G6, NAB2, KRT19, ZNF638, RPL41, PLEKHG5, TMEM106B, ABCA13, SIGIRR, GCHFR, SYNPO, TBC1D2, PRRT3, TMEM250, ARL16, SIRT7, EML2, SSC4D, RELT, NRG1, ADAMTS13, CORO1A, NEIL3, MRPL11, DDT, CLU, GCDH, TNXB, CXCL2, CHRD, BBC3, RPL30, ATP13A3, VPS9D1, MRGPRF, CCDC86, ITGA6, IL4I1, MACROD1, ARL9, LENG1, SASS6, TIGD5, PIK3C2A, MED19, CARHSP1, PLEKHO1, ZNF775, RNF208, PRRT1, ZNF273, ZNF517, ME1, STOML1, GXYLT1, ADAMTS15, ARAP1, TK1, RHOD, DXO, ATE1, H1-10, CAPS, ISLR, DMXL2, DCXR, FYB1, TMED6, PHETA1, NR4A1, HSPA4L, MCTP1, EIF3CL, RRP7A, ZNF257, PAK4, RASA2, JAK2, ABCC6, RPL38, CAPN1, CHID1, PPP1R26, STK32C, PLCD1, SDCBP2, ACTR1B, ERAP2, DDAH2, COX7B, ZNF93, SAMD9, FBXL19, MIPOL1, ABHD16B, METRNL, PLAAT2, NR1H2, PKP3, PLEKHG4, CTDP1, UBXN1, EIF4EBP1, ZNF653, RPS6KA6, ANO8, UXT, H2AC25, LIN54, ZNF804A, ATAD5, BLVRB, FAM20C, CEND1, IL34, STEAP1, BCAS4, CD248, FOXF2, MASTL, ECT2, ACAP3, RPP25L, FBXL15, PALB2, IDUA, CENPS-CORT, ZNF292, H2AC7, SSR4, DNAAF3, SLC9A3, RPL37, SELENOW, GPATCH11, SCN2B, CDC42EP1, IFI27, GMIP, NEK10, FBLN2, TIMM10, RPL21, TMEM204, NUDT22, NAGS, MRC2, SEC24B, PHTF2, SLC4A2, TM7SF2, PSME4, ECHDC3, ZGPAT, MTCP1, RPL36A-HNRNPH2, NT5C1B, PLCH2, COXFA4, ZFPM1, IRF2BP1, TNFSF12, ZNF316, SPDYE2, TGFB1I1, PCDHB2, LRPAP1, IL1R1, USP33, NELFE, EPS8L1, FAM50B, ZNF628, NUP155, ADAMTS7, PROSER1, MPND, HHLA1, RC3H2, RBL1, KMT5C, GNA11, BOLA2B, MEGF6, NDUFB10, PSMB10, MLLT10, SLC4A4, PPIB, CNTN6, CYBA, PRAF2, COL13A1, PTPN12, ZNF512B, RFXANK, NHERF2, FAR1, NUDT1, ANAPC11, PLTP, KIF26A, IGFL4, IRX5, MLLT1, CD2BP2, NOL3, EVL, NME2, A4GALT, SEPTIN5, DUS4L-BCAP29, AURKAIP1, PYCR3, CD320, OST4, FRMD8, KRI1, CDKN2A, PLEKHF1, BLTP3B, MRPL14, EHF, CKAP2, DNAJC17, CD274, HES7, TLR1, HOMER3, GAA, GATD1, RPP21, LMNA, E4F1, COQ4, CCN5, HS6ST1, PUS7L, UFSP1, CCDC9, TMEM141, ARK2C, NOP10, CNOT12, NDUFAB1, BRCA2, ZNF219, PPP1R35, PC, RPS29, STK11IP, ARHGAP23, PIP5K1C, SMAD6, CPSF1, DENND4A, ARVCF, CHIC1, TEAD4, XRN1, SEMA3A, CTU2, TMEM119, LY6K, TRAPPC6B, CTIF, NDC1, USE1, HLA-A, CDK11A, PRRT2, NCAPH2, CSNK1G3, SYT14, MAP3K10, ELL2, DICER1, TTLL7, CYP3A5, SLC10A3, KPNA4, CORO1B, PEX39, HDAC10, FBRSL1, YJU2B, KLF16, TBC1D10A, NPAT, NUDT18, PEX10, ZNF100, H4C5, RPL39, SMC4, DEPDC1, NTHL1, RPL23, RNF2, NDUFA11, NDUFB9, MED26, ZMYM1, THTPA, CIB1, ZC3H12A, C4B, APLP1, CDK2AP2, SNRPD2, RILP, ZNF446, PICK1, CBARP, RPL19, SYNGR1, GDPD5, KIF17, ITGA7, ASPM, TMEM208, TMEM115, GPR180, RTN2, TMEM198, KRT7, ACOT2, ID1, FANCB, TUSC1, RRBP1, KAZALD1, CTBP1, IPO11, PDF, MEA1, IRF3, NAV3, TRIM7, ANKRD26, MARCHF9, NBEAL1, RPH3AL, RPUSD1, NFATC3, NDUFV1, NECAB1, RPLP2, NEMF, TNFRSF6B, ZNF253, SHANK3, CENPC, CEBPB, RXFP1, IER5L, CLPP, ZNF138, DCTN3, ECH1, RPS25, ADAP1, TBKBP1, FBXL8, RADIL, IFITM3, ZDHHC21, PKMYT1, NCOR2, ZNF43, NUPR1, EXOC5, CUTA, GEN1, RPS5, KPTN, RPL31, RASA4, WIZ, UBL5, ZNF280D, FDXR, CYS1, CKAP2L, YIF1B, KANSL1L, DYNC2I2, CCDC28B, IFITM2, ZNF580, C1orf122, NCKAP1, PGAP3, RFNG, C16orf95, RRAD, BRMS1, NHP2, SURF2, AHI1, KCNAB2, CCDC102A, SOS2, PHPT1, RCN3, VTN, CD2AP, CHPF, ZNF680, SLC27A5, SMC2, TBL3, RPS14, EDF1, RICTOR, RXRA, PSORS1C1, CCDC159, PER1, SH2B2, NAPRT, MICU3, SLC25A6, GUCA1A, MATR3, CPTP, C12orf57, HLA-B, COX5B, BMI1, WTIP, TMEM191C, ZNF598, RGPD8, LIAT1, LFNG, CCDC126, SENP7, TRMT2A, TUT7, C1QL1, FANCM, ANKRD24, MTBP, TMEM276-ZFTRAF1, ITM2C, GNG4, CASP8AP2, PHEX, CGREF1, TRAPPC2L, AFTPH, DDRGK1, RPL18A, MVP, PNKD, MITF, ZMAT5, FKBPL, EDNRA, WNT11, LRRC40, CCNE2, CCDC74A, CSE1L, PALD1, CERCAM, THOC2, POLRMT, CHRNB1, RIPOR3, ZNF444, SCRIB, ZNF579, ZBTB48, ERCC6L, TAF4B, EVA1B, ELOVL2, ATOX1, EVI2B, JPT1, TRIM36, ACSL4, TCEA2, BORCS6, SH3GLB2, PTMS, NMB, HSD11B1L, MAFF, TUG1, FKBP10, REV3L, GDF15, RPS19, FOXO4, MAP1S, ZSWIM9, MORC3, MAP2K7, KNL1, NTMT1, BACH1
